Paper: PMC7025138 (part 5 of 13)
Gene lists read by software from the paper's tables and supplementary files (Rummagene). Names were converted to human gene symbols, whatever the organism studied; row order is not kept.

Column: mmc2.xlsx-Table_S6-Unnamed_124
Genes (81): ABI2, AGPAT4, AP2B1, ASB6, AVL9, BRAP, CCAR1, CENPI, CHRNB2, CKS1B, CST6, CYP2J2, DCAF13, DCAF16, DHRS7C, DLGAP4, DRC5, EPHA1, EPHB6, FAM53B, FEV, FIZ1, FSIP1, GEMIN8, GH2, GMFG, H3-4, HSD17B12, KDM4D, LGALS13, LHX3, LMF1, LY6G6D, MED6, METTL27, MFSD11, MICAL3, MT1X, MTMR12, MUC6, NEK8, NID2, PABPC1L2B, PAOX, PLAG1, PLBD1, PLEKHG1, POLR1B, PRPF4, PRR14, PRSS21, PRSS57, PSMA3, PTGER4, RAP1A, RHEBL1, RNF113A, RNF4, SCAND3, SH3BGRL, SIL1, SIM2, SLC17A5, SLC3A1, SP110, SRGN, STIM1, STRN4, TADA3, TMLHE, TNFRSF18, TPST2, TSPAN9, UBLCP1, VMP1, VPS9D1, WNT10A, ZFHX4, ZMYND19, ZNF106, ZNF22

Column: mmc2.xlsx-Table_S6-Unnamed_125
Genes (80): AMHR2, AMPD2, ARHGEF1, ATF6, ATP1A2, ATP9A, BSN, CCDC7, CCNC, CD2AP, CECR2, CENPB, CLEC4E, CRYGS, CYYR1, DCLK1, DHX34, DOP1B, DUSP28, DZIP1, EFHD1, EIF4E, ENGASE, ENOSF1, ERCC6, FFAR2, GANAB, GATA6, GFPT1, GMNC, GPAT4, GPRASP3, GTPBP6, HEBP1, HIC1, KMT2A, LNX2, MARF1, MBL2, MCRS1, MLN, MMAB, MZT2A, OR7A17, OTUD5, PAQR7, PBXIP1, PGM2, PHOSPHO1, PLEKHG4, POLR2A, PRSS55, PTGER4, PYDC1, RASGEF1B, RTL8C, RUFY2, RYBP, SBK1, SEC14L2, SELE, SEMA6B, SLC25A1, SLIRP, SLX4IP, SNAP23, SPATA2, STN1, SYTL5, TBCCD1, TET3, TEX15, TMED3, TYW1B, VWA1, ZACN, ZC3H8, ZNF132, ZNF341, ZNF510

Column: mmc2.xlsx-Table_S6-Unnamed_126
Genes (78): ACAP3, ADGRE5, AFDN, ALKBH8, ANP32D, APOL1, AQP3, ARHGEF12, ASCL3, ATP6V1C1, ATP9B, AVP, CA6, CADPS2, CATSPERT, CAV2, CCDC177, CD2AP, CD300LD, CD69, CDHR1, CRH, CYLD, DDX21, DEGS1, DGKQ, DMKN, DNAAF10, DPY19L3, FRAT2, GAS2L1, GIMAP7, GRHPR, GSX2, HSD3B1, HTR7, IFNAR2, KIAA0319, KIAA1614, KMT2D, KRT3, LOXL2, MCUR1, MNAT1, MORN1, MRPL2, MZF1, NANS, NDUFAF4, NRXN2, OR7A5, PDE4DIP, PDXK, POLD1, PPME1, PRDM5, PRKAR2A, PROK1, PRSS36, RGP1, RHOC, RNF112, RPL10L, RPS4Y2, SCRIB, SKAP2, SLC12A6, SLC32A1, SLC46A1, SLC6A15, SRI, STAM2, TRAPPC1, TRIM62, VPS39, VTA1, ZDHHC20, ZNF862

Column: mmc2.xlsx-Table_S6-Unnamed_127
Genes (78): A3GALT2, ABCD4, ADAMTSL3, ARHGAP30, ARSL, ASS1, B9D1, BLTP3B, BTBD10, CALN1, CCDC3, CD84, CDK20, CDKL4, CHD9, CITED4, COLGALT2, CPNE1, DAZAP2, DDX19B, DEK, ELK4, EMC8, EML2, FA2H, GAL3ST1, GAS2L2, GIT2, GM2A, HYKK, IGFBPL1, KDM5A, LIME1, MED28, MERTK, MRPL15, MRPS18B, MYH3, NDUFAF1, NFAT5, NLE1, NT5E, NUS1, OR8K3, P2RX4, PDE6H, PDGFA, PEX6, PHF5A, PLEK2, QSOX1, RNASEH2A, RPL36AL, RXYLT1, SCIMP, SF3B1, SLC16A10, SLC23A1, SLC25A20, SLC9D1, SNX30, ST6GALNAC2, STAM2, TBC1D31, TMEM187, TMEM219, TSPYL1, UTY, ZBTB1, ZBTB10, ZBTB4, ZFPM2, ZHX3, ZNF484, ZNF579, ZNF681, ZNF69, ZNRF2

Column: mmc2.xlsx-Table_S6-Unnamed_128
Genes (78): ACIN1, ADIRF, ADRA1B, AK5, AKAP8L, ALG12, ARFRP1, ARPC1B, CARMIL3, CCDC159, CCND2, CLEC3B, CMTR1, COL6A2, CPEB1, CRHBP, DDX5, DENND1B, DNAAF5, DNAJB5, DYNLL1, EIF3G, FEM1C, FRMD8, GBF1, GDPGP1, H1-3, H1-6, HAVCR1, HBZ, HERPUD2, IFT38, IFT43, IGFBP7, INSM1, JDP2, LRP12, MBNL3, MFAP3, MLST8, MTDH, NKX2-5, NMUR2, NR0B2, NRCAM, PECAM1, PLP2, PNMT, PPT1, PRAF2, PRDX1, PRSS27, RAB18, RABL3, RHOBTB1, RHOT2, RNF139, RPL39L, RWDD2B, SETD1B, SGK1, SHISAL1, STK31, TBC1D13, TIMM44, TOPORS, TP53INP1, TPM2, UBE3A, WDR77, YARS1, YTHDF3, ZGLP1, ZNF296, ZNF385A, ZNF527, ZNF785, ZNRF2

Column: mmc2.xlsx-Table_S6-Unnamed_129
Genes (75): AAMDC, ADAM33, ARSH, ATP1A1, BMPR1B, BZW2, C5AR2, CA3, CCR5, COQ6, CRAT, CXCL17, DDX51, DOCK10, E2F4, ECSIT, EDC4, EIF5B, EPB41L5, EPHB3, GALE, GID8, GPHB5, GSN, HPCAL1, IDH3A, IFT88, IMPA2, INO80C, KALRN, KCTD10, KHK, KRT74, MAN2B1, MAP3K8, MC1R, MTDH, OR10Z1, P2RY12, PCK2, PCYT1B, PEA15, PLB1, PLGLB1, POLD3, POLH, PTGER1, PTRH2, RAB36, RBM12, RSF1, SFRP5, SLC22A13, SLC38A2, SMU1, SNRPA1, SNX29, STPG2, TAGLN, TAS2R38, TCF25, TET1, THBD, TMED1, TRHDE, TSLIG1, TTC12, TUT1, USP10, VEZF1, VNN2, XTBD1, YAF2, ZBTB9, ZSCAN5A

Column: mmc2.xlsx-Table_S6-Unnamed_130
Genes (78): ADAMTS7, ADAMTSL5, ANO3, ARHGAP10, ASB15, CALCOCO1, CALML5, CAPZB, CEP135, CSGALNACT1, CYP2B6, CYP2J2, DEFB131A, EARS2, ENDOD1, FBXO42, FGD1, FOXRED2, GAGE10, GCHFR, GGH, GPR160, HEXD, HRH3, HS3ST1, IKBKG, IL10RB, IL5RA, ILF3, IRF2BPL, ITGB1, JADE1, KCNAB3, KRTAP12-4, LRRC39, LRRC41, MICAL2, MRPL20, MRPL49, MSANTD3, MYO18A, NEK4, NFIC, OR10H1, PAK1IP1, PFN2, PI4KB, PLIN4, POP5, PRKCG, PRLHR, PRR23A, PZP, RNASE4, RPA3, SERTAD3, SIAH1, SLC35D3, SLC38A2, SMIM8, SPARC, SPSB4, TESK1, TLE3, TMEM164, TNIP3, TOMM34, TWF1, UBE2Z, UIMC1, WDR74, ZDHHC9, ZNF212, ZNF35, ZNF516, ZNF703, ZNF708, ZNF780A

Column: mmc2.xlsx-Table_S6-Unnamed_131
Genes (77): ABCA3, ADGRF5, AGMAT, ANTKMT, AOC3, ARMC12, ASTN1, ATP1B4, BRWD3, CALCB, CELA1, CNTN1, CR1L, CRNKL1, DAP, DCAKD, DLX4, DNAH6, DUX1, EFHD1, ELMO3, ETF1, FAM131B, FAM193A, GYS2, H4C3, HK3, IFT20, IGFBP5, INSYN2B, ITM2B, KIF16B, KLHL7, L3MBTL2, LSP1, LYG1, MAP3K10, MUC4, MXD1, NAP1L1, NFX1, NUGGC, PARD3, PCDHGB5, PCMT1, PEMT, PIK3R5, PLEKHO1, PLGRKT, POLR3K, POU4F3, POU6F2, PPARA, RASGEF1C, RIIAD1, RNF167, RNPC3, RPS3A, RPUSD4, RRP36, SHC1, SHC2, SLU7, SPRTN, SRSF8, TENM1, TFR2, THAP6, TIRAP, TMEM170B, TNFRSF8, TWF1, UGCG, USP9X, VGLL1, ZFAND2A, ZNF316

Column: mmc2.xlsx-Table_S6-Unnamed_132
Genes (76): APOBEC2, AQP1, ARAP2, ARL6IP4, B3GNT6, BAIAP2L1, BCL6B, BRMS1L, CABLES1, CAMP, CATSPERT, CCL23, CCNT1, CELA2A, COL3A1, COPG1, CORO2A, DNAJC7, ELF2, FOXQ1, GLRB, GRIN2C, GSTT4, HLA-DRB4, HSPD1, IARS2, ILDR2, IRS1, KANSL3, KLHL3, KRAS, KRT72, KRTAP5-4, LAPTM4B, LPAR6, LRRC61, METTL1, MEX3C, MMACHC, NARF, NT5C2, OR4K2, ORM1, PBX4, PHTF2, POFUT2, POLM, PRKCZ, PTPN7, RASSF4, SDC4, SLC22A14, SLC25A6, SLC26A3, SLC27A5, SLC3A2, SLC50A1, SMARCAL1, SPTLC1, STAB2, SYMPK, SYNGR3, TGFBR2, TMEM170B, TNFRSF13C, TTPAL, UNC13C, VEPH1, XRRA1, ZEB2, ZFP92, ZNF285, ZNF470, ZNF501, ZNF592, ZNF618

Column: mmc2.xlsx-Table_S6-Unnamed_133
Genes (74): ABCC1, ACTL10, AGER, AHSG, ANGPTL3, ATP5MGL, BLOC1S6, CALM3, CCDC124, CCDC90B, CEP164, CHST15, CISD1, CKAP2, CLDN15, CLPSL2, CNPY4, COPS2, CPPED1, CSF1R, CSNK1A1L, DOCK8, ECHDC2, FTCD, GON4L, HIP1R, HM13, KATNIP, KDM2A, KIF19, KLC3, KLHL17, LCOR, LZTS1, MAP2, MICOS10, MMADHC, MRGBP, NEFL, NODAL, OR4X2, OTX2, P2RX7, PATE3, PHKA1, PHTF2, PIGW, PM20D1, PNMA8A, PNPLA5, POLD2, PROSER2, RAB33B, RBPJL, RIPOR3, RPL19, SARDH, SBSPON, SCN1B, SENP8, SH2B3, SIPA1L1, SLC2A11, SLC49A3, SNX18, TAOK2, TECR, TM2D3, UAP1L1, UQCRH, WDR44, WIPF1, WNT4, ZNF69

Column: mmc2.xlsx-Table_S6-Unnamed_134
Genes (72): ACKR3, AK2, ANGPTL4, ARID5B, ARPC5L, AZI2, BLOC1S6, BMS1, C1QTNF1, CADM3, CCR8, CLIC4, COL6A3, CRYAB, DFFA, DKK1, DLX2, DROSHA, EDNRA, EIF4G3, ELMO2, EPHA5, ERH, FBXO28, FBXO31, FBXO36, FSTL3, GPA33, GPX1, GTF3C1, HAPLN4, IDH1, INPP5A, KCNQ5, LPXN, LRRC56, MED19, MMEL1, MMRN2, MVB12B, NALF1, NCBP1, NDRG3, NRCAM, OAF, P2RX5, PAPOLG, PARP10, PHRF1, PRKCD, PSMC4, PXDC1, RASSF1, RNF113A, RTP2, SDF4, SEC23IP, SLC2A4, SPDEF, SQOR, SRPK1, ST8SIA4, SV2A, TBC1D10C, TMBIM1, TMF1, TOM1L2, URB2, VAMP7, VWF, ZNF514, ZSWIM8

Column: mmc2.xlsx-Table_S6-Unnamed_135
Genes (72): ACTL6A, ADPRS, AKAP7, AP1M1, ATP13A2, AVPR2, BTBD8, C4BPB, CA5A, CALR, CBLN3, CCDC146, CDK5, CENPI, CFAP97, CRYGS, DERL3, DNAJC8, DPM1, DPYSL4, FBXL20, FGF17, FXR1, GOSR2, GRIK2, GRINA, H3C10, IDI2, IFNGR1, IGFL1, KALRN, KRTAP25-1, LIN7B, LMF1, LURAP1L, LYNX1, MATCAP2, MINDY1, MTAP, NAT8, NFATC3, NPVF, NUP188, NXPH4, PALM, PDK4, PIF1, PLK3, RARB, RBBP7, RBKS, RPS6KA3, RRBP1, RTF2, SECTM1, SENP1, SFTA2, SOWAHC, STK38L, SUPT6H, TAS2R9, TENT2, TEX29, THRAP3, TMF1, TNF, UBA52, UCN2, UNK, YPEL3, ZNF502, ZNF611

Column: mmc2.xlsx-Table_S6-Unnamed_136
Genes (72): AGPAT2, ANGPT1, ANKS1A, APPBP2, ASIC1, ATP13A1, ATRNL1, B4GALT2, BTN3A2, CARNS1, CBX3, CD81, CLSTN3, CRELD1, CRISPLD2, CUL4B, CYB5B, CYP11B1, ELAVL3, ENHO, FANCD2OS, FHL3, GARRE1, GORASP1, GPRC5B, H2AC12, H2AC20, H4C7, HEBP1, HYOU1, IP6K1, ITPK1, KCTD18, KIFC3, KLK2, LHFPL7, LLPH, MAP6D1, ME3, MIPEP, MOSPD1, NCK2, NMNAT3, NUTM1, OR52A5, P2RX2, PLOD2, PNRC1, PSKH2, RASA4, RNF121, RYBP, SKIC2, SLC10A5, SLC22A12, SMDT1, SNX8, SPDYC, SPTBN1, SRD5A3, SUV39H1, TBC1D15, TCP11L2, TENT2, TMEM45B, TMPRSS7, TRAF3IP2, TSPO, TTC33, VMA22, YBX1, YME1L1

Column: mmc2.xlsx-Table_S6-Unnamed_137
Genes (69): ACAA1, ACADM, AFG1L, AIDA, AKAP1, ALG8, AREL1, B3GNT7, BCKDHB, BCL7B, BNIP1, BRF1, CEP170B, CHRM1, CKMT1A, CNMD, CNR2, CR1, CSDE1, CUL4B, DDT, DDX39A, DHODH, DHX29, ECPAS, FBXL13, FBXO24, FGD1, GNLY, GYS1, HEG1, KIF5A, LARGE2, MCUR1, MLF2, NFIB, NMD3, NOX3, NPRL2, NR4A2, PACSIN2, PHF2, PLA2G2F, PLEKHH2, PRAMEF2, PRDM5, RAB34, RNF170, RPIA, RPL34, RPS27A, SAMD14, SAMD7, SEC13, SEC23A, SHROOM1, SLC17A5, SLC29A3, SPDYE4, TMEM131, TMEM167B, TNNT2, TWF2, ULK4, USP47, VPS16, XYLB, ZBTB3, ZNF862

Column: mmc2.xlsx-Table_S6-Unnamed_138
Genes (71): ABCG2, ABHD11, ANKRD33, APLP2, ATF6, BPI, CELA1, CGREF1, CNST, CYP39A1, EBPL, EOGT, FAM78A, FGFR3, FUOM, FUS, GCM2, GFPT2, GJD4, HSD17B12, IFNE, IL1RAP, JAM3, KEAP1, KRTAP13-1, LAS1L, LDB1, LPA, MEA1, MRM1, MX2, MYNN, NAA35, NMD3, NPAS2, NR1H4, NUTF2, OCM, OR52K2, OR7G2, PARG, PCDHGB1, PFDN6, PGAP3, PIK3CG, PLCD4, POLR2H, PPM1M, PRPF18, PRRG2, RAB11FIP4, RGS14, SASS6, SEBOX, SELENOS, SH3BP1, SIT1, SLC23A1, SLC25A13, SLITRK4, SMIM13, STT3B, TBC1D31, THADA, TIAM2, TMA16, TMEM106B, TMEM74, TUBA4A, YBEY, ZNF557

Column: mmc2.xlsx-Table_S6-Unnamed_139
Genes (72): ABCD3, APBB1IP, AVPR1A, BTBD16, C5AR1, CD1C, CD300E, CDC42EP2, CEP68, COBL, CTU2, DMRT2, DUSP18, DUSP8, EFTUD2, ELOA, ENPP2, FAM89A, FRMD4A, GNS, HACE1, HBZ, HOXA10, HRK, IGHMBP2, IGSF1, KIF3A, KMT2D, KRT84, LAMP3, LBR, LGALS14, MCTP1, MORC2, MRPS31, MTFR2, MUL1, NKPD1, OR4S2, OR51B2, PHF1, PIK3C2A, POU2AF3, PRMT5, PRR18, PSG4, RBM8A, RBPMS, RIT1, RNASEH2A, SERTM1, SIGLEC6, SLC38A8, SNRNP25, STXBP1, SYTL4, TAF3, TAF8, TBCCD1, TMEM106B, TMEM17, TMEM220, TMSB10, TP53INP1, TRIM7, VAMP2, VRK3, WASHC3, WRNIP1, ZGPAT, ZNF630, ZNF70

Column: mmc2.xlsx-Table_S6-Unnamed_140
Genes (66): AAMP, ASB8, CD164, CD24, CDH16, CHD7, COL10A1, COQ6, CSE1L, CSRNP2, CYP27B1, CYP4F22, CYP8B1, DDX21, DHX38, DLG1, EHD2, ETV4, FGD4, FRG1, FUBP1, GCNT7, GIT2, GMPR2, GNAS, GRK7, HPD, KCNK7, KDSR, LAPTM4B, LHX2, LUZP4, LYSMD4, MGAT5B, MSLN, NEIL1, NPBWR2, NUCB2, PCDHB4, PELO, PI16, PIK3C2A, POLD3, POMZP3, RAB12, RHOT2, SEC14L1, SERBP1, SLC26A8, SMAD7, SSH2, STAT4, STRIP1, STXBP6, SULT1C4, TAGLN3, TEX2, TMEM120B, TMEM160, TMEM50B, TMUB1, TOX, TXNL1, WNT10A, ZFAND3, ZNF417

Column: mmc2.xlsx-Table_S6-Unnamed_141
Genes (71): AMBP, ANP32B, ARHGAP27, ARHGEF10, ARNT2, ARPP19, ATP6V0D1, BCOR, CASP7, CATSPER2, CCDC82, CD164, CEP104, DCAF8, DCN, DDIT4, DESI1, EDC4, FADS2, FBRSL1, FLYWCH2, GBP1, GCLC, GLB1L2, GMEB1, HS2ST1, JPH2, KCNS3, KLHL20, LAMC3, LCE5A, LPAR4, LSM14B, LST1, MAGEA8, MAP7D1, MLXIPL, NEFL, NPSR1, NTSR1, OR12D2, PARS2, PAWR, PCMTD2, PCSK1, PICALM, PLEKHG4, PPP1CB, PROCR, PSENEN, RANBP1, RASGRP2, RCAN3, RILPL1, RNF41, ROPN1, RPS2, RUVBL1, SETD1B, SLC33A2, SRFBP1, TCP1, TMEM9, TMX4, TNK1, TSPYL1, TUBA1C, UIMC1, ZNF621, ZNF709, ZNF814

Column: mmc2.xlsx-Table_S6-Unnamed_142
Genes (69): ACOT4, AHR, ARHGAP5, ARHGEF19, ART1, ASPNAT, ATP5MF, ATRN, BABAM2, CADM2, CCDC102A, CCDC102B, CCDC82, CCR8, CFAP92, CNFN, CRMP1, DLC1, DTX2, FOXK2, GID8, GOLGA2, GORASP2, HERPUD2, INKA2, KAT8, KCNB2, KCTD9, KRTAP9-8, MAP3K14, MAP3K7, MIER1, MLH3, MUC12, NASP, NKX2-1, NSD2, NUP50, NXT1, PFKP, PLCXD1, POP5, PPP1R14A, PURA, QRICH2, RHOXF1, RNF14, RYK, S100A6, SIRPD, SMARCD2, SNX21, SPRTN, SPSB4, SRSF12, ST6GALNAC6, SWAP70, TBL2, TMEM39B, TMEM9B, U2SURP, UBE2K, UBE2T, USP50, VSTM2A, VWA5B1, WDR48, YIPF6, ZNF574

Column: mmc2.xlsx-Table_S6-Unnamed_143
Genes (68): ACACB, ACOT8, ACTR3, ADARB2, ADCY2, ADPRM, AHCY, ATAD2, ATP1A3, ATP1B4, BUD31, CDK2AP1, CDK9, CENPE, CLDN25, CLTA, CSF2RA, CST5, DCLK2, DPYSL4, DUSP9, ELL, FIP1L1, GALK1, GPANK1, HOXC6, ILF3, KHDC1, KLHL29, KRTAP10-4, LHX6, LIPE, MROH5, NAPG, NCALD, NRDE2, OPLAH, OR8D1, PANX2, PDE4DIP, PHF7, PIK3C2G, PLEKHM1, RAD51B, REPIN1, RFK, RNASEH2B, RNF20, RRAS2, RRP36, RUSC2, RYK, SCAMP1, SCUBE1, SMG9, SMIM3, SPTSSA, STAT5A, SYS1, TCAF2, TCEA1, TCEAL6, TMEM98, TSPAN31, TXNDC12, UBE2D4, VCF1, ZNF470

Column: mmc2.xlsx-Table_S6-Unnamed_144
Genes (67): A4GNT, AGPAT4, AKAP17A, AKAP6, ALPL, ASIC1, BHLHE22, BUD13, CAMK2A, CATSPERG, CCDC136, CDK2, CDK20, CDKN2AIP, CES5A, CLEC2D, COPG2, CYB5R4, DCTN5, DNAAF3, EHMT1, FAM187B, FAM193A, FAM47B, FICD, GPR132, GTF2H5, GTSF1L, HAUS7, HOMER1, IDH3A, IGF2BP2, L3MBTL1, LAMTOR4, METAP2, MID2, MSL1, MT3, MTFP1, NDST3, NIP7, OR5B17, OR6Q1, OTX1, PEX10, PEX2, PMF1, PPP1R17, PREB, PYGB, RAB31, RARS2, RFK, RNF145, RNF19A, SDHA, SH2B3, SLC25A16, SLC6A4, SMARCAL1, SRCIN1, STAB2, TACC1, TCF20, USF1, YJU2, ZNF837

Column: mmc2.xlsx-Table_S6-Unnamed_145
Genes (67): ABCD2, ADCK5, AGRN, ALG13, B3GAT3, B3GNT4, BHLHE23, CADM1, CD3G, CHCHD2, CHPF2, CHST3, CHST4, CITED1, CREBL2, CYB5R4, CYP4Z1, DBF4B, DLK2, DNAJC7, DUSP26, EEFSEC, EXTL1, FAM81B, GATA6, GK5, GLIS2, GPR19, HAVCR1, HLX, IPO7, KCNK12, KIF5A, LSM1, LYPLAL1, MACO1, MYBL2, NOX5, NT5C3A, OR2M3, PIAS3, PNPLA4, POLR3A, PPIF, PPP1R13L, PRKAR1B, PTMA, RANGRF, RRP7A, SAMD13, SLC1A5, SLC25A11, SLC9B2, SPEG, SRY, ST3GAL2, TBC1D2B, TCOF1, TM2D3, TMEM203, TMX3, TPM4, TTLL12, UTP20, ZBTB16, ZNF219, ZNF608

Column: mmc2.xlsx-Table_S6-Unnamed_146
Genes (66): AACS, ABHD4, ADD1, ADM, ALDH3B1, ALOX15B, ATG3, AZIN1, BAMBI, BBS1, BMPR2, BTG4, CACNA2D4, CDHR1, CDX2, CELA3A, COL5A1, COTL1, COX7B, CSGALNACT1, DDI2, DLX2, DPP8, EMC6, FASTK, FGF22, FMN1, GNA11, GON4L, GPHN, HIP1R, HOXB4, INPP5F, INPP5J, KAT7, KRT74, LAMTOR2, LMO2, MAGEA11, MINPP1, MYCT1, NEURL2, NKD1, OCM, OLFM2, OR11L1, PAX5, PFDN2, PITPNM3, PTP4A3, QRFP, RCBTB1, REXO4, RIMS3, RNF151, SBNO1, SCNN1D, SMTNL1, SNAPC4, TERB1, TRIM65, TUFM, UGT2B4, WEE1, ZCCHC3, ZDHHC5

Column: mmc2.xlsx-Table_S6-Unnamed_147
Genes (63): ADH1C, ADO, ALKAL1, ANKRD52, ASH2L, CCDC85B, CD300LG, CENPQ, CEP131, CNIH3, COLGALT2, CPQ, CPXM1, CSPG4, CTSA, CYP1B1, CYP2J2, DIABLO, FAAH2, FAM120C, FAM135A, FBXL12, FBXO31, FCRLB, GPR39, IPO7, KCNA7, KCTD15, KIF16B, LGALS14, MAS1, MEI1, MMP26, MPHOSPH8, MRPL43, NDUFA12, NRAP, NRAS, OSGIN1, PARP4, PGBD5, PGRMC2, POU5F2, PSMF1, PWP2, RAB27B, RASSF3, RTN4RL2, S100A10, SEC24A, SEC61B, SH3TC2, SLC37A4, STK17A, TAS2R9, TIGD5, TMEM229B, TMEM86A, TP53I3, TSHB, TSR2, UBQLN3, VGLL4

Column: mmc2.xlsx-Table_S6-Unnamed_148
Genes (65): ACTR2, ADSS1, ATP4A, AVPI1, AZIN1, B3GNT8, BMF, CAPN5, CEL, CES1, CES3, CFAP57, CMSS1, COL9A3, CUL7, DDX27, DIS3, EFHD1, EIF4A3, ENAM, EWSR1, FSCB, GAMT, GARIN5A, IL17B, KCNH1, KCTD11, KLHL15, KRTAP9-9, MAPKAPK3, MGAT4C, MMAA, MORN4, MPZL2, MRPS21, MSMO1, NFATC2IP, NFATC3, NMNAT3, NSD1, NUP188, OCIAD1, OR2D2, OR8S1, OSR1, PATZ1, PDZD11, PLXDC2, PRAMEF10, PRLR, PRM3, PTPMT1, RAB39A, RDH10, RPL39L, RUNX2, SGF29, STAU2, TADA2B, TBR1, TFF2, TLCD1, TMEM88, TNNC2, TRPC1

Column: mmc2.xlsx-Table_S6-Unnamed_149
Genes (67): ACO2, AMPD1, ANKRD13D, ANTXR2, APLN, ARHGEF10, ARMC7, BMX, BRD3, CARNS1, CATSPERT, CCDC107, CD70, CHKA, CIAPIN1, CLPP, COL9A1, CRYBG1, CSNK1G1, CSTF2T, CTNND2, CYP4B1, DAP3, DCAF16, DNAH12, EDNRB, EIF1AD, EPO, EXD3, FBXO46, FOXB2, GABRA3, GNAO1, GPATCH1, GSTT1, H3C6, HAND2, HNRNPU, IARS2, INHBB, KCTD10, KRTAP4-11, LRRC4C, LRRC59, MTM1, NAA30, NDUFS3, NKIRAS2, NTPCR, OMG, PRAMEF2, PRPS2, PRUNE1, SAE1, SAP30, SCRT1, SEC24A, SETD4, SIAE, SLC14A1, SLC5A12, SMIM12, SOX9, TCP11L2, THUMPD1, TM7SF2, VWA5B2

Column: mmc2.xlsx-Table_S6-Unnamed_150
Genes (67): A2M, ADAMTS15, AKAP3, ANXA6, ARHGEF40, ASCC1, CACHD1, CACNA1B, CCDC102B, CDH19, CHDH, CLK2, CPN2, CRADD, DIS3, DSCAML1, EDN3, FAM170A, FAM216A, FBXL16, FKBP4, FRRS1L, FSTL4, FUT1, GNAQ, GP5, H1-10, HAUS4, HBB, HEXA, HIGD1A, HOXB6, HOXC12, IQCN, KLF9, LPIN3, MYO9A, NECAP1, NFYB, NR1H4, NSUN6, OR1F1, OSTC, PHF2, PIPOX, PLA2G4E, PYGL, RAPH1, RHOF, RILPL2, SERPINB7, SKIC3, SLC16A5, SLC24A2, SLC30A1, SPR, SURF2, TAS2R40, TMOD3, TNIP3, TTLL6, UFC1, YY2, ZNF175, ZNF335, ZNF69, ZNF746

Column: mmc2.xlsx-Table_S6-Unnamed_151
Genes (68): ADPRM, AMIGO2, AURKC, BBOX1, BCL10, CABP4, CEMIP, CHRNA6, CPOX, CREB3L1, CSNK1A1, DAZAP1, DLG2, DMAC2L, DNAI3, DXO, EDC3, FSCN3, FURIN, GANAB, GCDH, GNB5, GPR78, HOXA6, IFITM2, IL11RA, IL20RA, JOSD1, KBTBD12, KRTAP5-5, LGALS4, LMO4, LRRFIP2, MAGOHB, MED14, MYBPHL, NACAD, NFKBIE, NPRL2, NRCAM, NUGGC, OR51B2, PGGHG, PGPEP1, PHC2, PIK3CG, PITPNM1, PNMA6A, PPP2CB, PTPRA, SERGEF, SERTAD1, SH3KBP1, SIX3, SLC23A3, SLC30A6, SLC4A7, SLC7A6, SPACA1, THUMPD1, TRIM68, TTLL4, TUBAL3, TULP4, VRK1, ZFYVE21, ZNF205, ZNF232

Column: mmc2.xlsx-Table_S6-Unnamed_152
Genes (67): APOL1, BRD8, C20orf204, CC2D1A, CCDC154, CCL17, CEP95, CHST11, CLASRP, CRBN, CSF1, CTNNA1, DBN1, EEF1D, FAM110B, FAM114A1, FRS3, GML, GPR150, GTF2E1, GTF2H5, HBG2, HINT1, HLA-DOA, HPS6, IDH3B, IMPACT, JKAMP, KALRN, KLHL36, LAGE3, LINGO2, LRRC23, MVD, MYCN, MYZAP, NCK1, OR4A5, PCDHB4, PGAP3, PKN3, PMEL, PRRT1, RAB24, RAB3IL1, RASAL1, RBM8A, RBPMS2, RHOB, RNF125, RPL28, SEMA3B, SLC49A3, SMIM11, SNAP25, SPIC, STK16, TBL3, TESPA1, THAP2, THEM6, TIGIT, TMT1B, UBE2QL1, WASHC2C, WDR97, ZNF358

Column: mmc2.xlsx-Table_S6-Unnamed_153
Genes (67): ABCC10, ACSF3, ALDH2, ARL14EP, ASB8, BASP1, BSDC1, CACNA1C, CCNJ, CDCP1, CFL2, CRTC1, DHRS4, DMRT1, DNAJC13, EIF3D, F2RL3, FBXO28, FSHR, GABRP, GHRH, GLT6D1, GPRC5B, GRIN2A, GSTZ1, HLA-DRA, HPRT1, HTR1B, IZUMO2, KCNS3, KIR3DL1, KRABD3, MAPRE3, MBD4, NDUFA5, NIBAN1, ONECUT1, OST4, PAPSS1, PECR, PFKM, PIEZO1, PLEKHD1, POU2F3, PREPL, PSMD9, PTGFRN, RAD54B, RBM17, RBM19, RCOR2, RIMKLB, SERPINB11, SF3B1, SIK3, SLC30A1, SPEG, SYNGR3, TBPL1, TCEAL3, TMEM174, TRIM58, TSHZ2, WNT11, ZGPAT, ZNF121, ZNF263

Column: mmc2.xlsx-Table_S6-Unnamed_154
Genes (67): AAMP, ABCB10, ANAPC13, ANGEL1, APIP, AQP4, ATF1, ATP2C1, BEST3, DHCR7, DMRTB1, DNAJC24, DRC12, DSEL, DUSP21, EFHC2, FAF2, FGD1, GCNT3, GLI2, GMEB1, GPR151, GPR32, GRIA1, H1-3, HARBI1, INSL6, IP6K2, KCNH3, KDM4A, KIF19, LDAF1, LENG1, LRRN2, MAN1C1, METTL13, MICU1, MPV17L, MSX1, MT1F, NDUFAF3, NEUROD2, NKD1, NT5C, OPTN, PDK4, PLAAT3, PPFIA1, PPP1R13B, PSMG2, REC8, RIOK1, RPS25, S100P, SLC2A2, SLC4A7, SLCO2B1, SNRPD1, STRN3, TULP3, UPK1B, VSIG2, WDR49, XKR4, YBX3, YIPF6, ZNF768

Column: mmc2.xlsx-Table_S6-Unnamed_155
Genes (66): ABCA1, ADAM22, ALAS2, AMELY, BLMH, CDH24, CELA1, CLIP4, CP, CRBN, DAB1, DACT2, DERL2, DMXL1, EPM2AIP1, FAAH2, FOXP3, FZR1, GARIN4, GOLGA2, GPRC5C, HCFC2, HDAC7, HSD17B1, IER3, KCNQ1, KCTD18, LTO1, MAGEB2, MED12L, MUC17, MVB12B, MYH13, NOD2, NRP1, OAS2, OLAH, OR10K1, OR6C76, OTULINL, OVOL1, PAXBP1, PDCD11, PFN3, POU6F1, PTPRK, RAB8A, RASGRP2, RETREG3, RPL36, RYR2, SLAIN2, SLC25A4, SPESP1, SREBF1, STING1, TMEM214, TMEM40, TMEM98, UBE2E2, URM1, UROC1, USP10, XPNPEP3, XRCC3, ZNF319

Column: mmc2.xlsx-Table_S6-Unnamed_156
Genes (66): AARS1, ACOX2, ADCK1, AEN, BORCS8, CCDC61, CDHR4, CLCA1, CLEC12B, COASY, CREBRF, DEFB110, DMD, DUOXA2, EPS8L3, FAHD1, FAM217A, FAM47C, FIGLA, GPANK1, GPR152, HRNR, IFITM10, IGSF9B, ITGA5, KIF26A, LAMB4, LMNB1, LRIT3, MAP3K14, MCFD2, MORN4, MPZL1, MRPL20, NCAPD2, NRIP1, NSUN4, OR5B17, PAGR1, PCDHA6, PGLYRP3, PGM2L1, PIF1, POLR3C, POR, PPP1R42, PREPL, PRPS1, PTGES2, RELA, RNF170, RO60, RPRML, SCO2, SERPINA9, SLC25A23, SNAPC3, SOHLH1, SPDYE3, SPEN, TMEM220, TSPAN5, TTC38, ZBTB14, ZNF264, ZNF337

Column: mmc2.xlsx-Table_S6-Unnamed_157
Genes (65): ANKFN1, ARL11, AUP1, CCDC80, CD163, CHCHD6, CLCC1, CLCN4, CNTNAP3, CPE, CWC25, DHX57, DHX58, DNHD1, ECD, EHMT1, EXD2, EXOC6, EXTL3, GYPA, H4C3, IK, IL17RE, KCTD16, KHDC1L, KTN1, LACRT, LAPTM4B, MAGI2, ME3, MEIOB, MELK, MGLL, MTF2, NDST2, OPHN1, OR6B1, OXER1, PARG, PITPNM2, PLCH1, PPP3CB, PRKAB2, QTRT1, RIN3, RSPRY1, SCN3A, SLC35G6, SMAGP, SMG9, SOX13, SPTBN4, STRN3, TMCC2, TMEM204, TONSL, TRPV5, UBE2Q2, UQCRC2, WBP11, WIPF3, YIF1B, ZDHHC19, ZNF821, ZNRF3

Column: mmc2.xlsx-Table_S6-Unnamed_158
Genes (65): AP2A2, APOL5, B3GNT7, B4GALT5, BTBD17, CCL21, CD3G, CLIP4, COPG1, CRYBB2, DBF4B, DCUN1D3, DENND6A, DLEC1, DNAJC3, EDN3, EFEMP2, ELOA, ENTPD3, ETV1, FAM13C, FOXO1, FUT7, GDF15, GOLGA7B, GPBAR1, GPR180, GPR65, HAT1, HPR, IL10, MAVS, MBD6, MED9, MOCS3, MRPS25, NEFL, NEIL2, OGDH, OR9G4, POFUT4, PRKCA, RASGRP3, RTL8B, SARS2, SLC25A38, SMARCAD1, SMCO4, SPTB, SS18L1, TGOLN2, TMEM134, TMEM38B, TRAK1, TSPAN10, TSPAN9, TTLL8, UNC5CL, VPS11, VTN, WRAP53, YJU2, ZBTB7B, ZNF568, ZNF662

Column: mmc2.xlsx-Table_S6-Unnamed_159
Genes (64): ACADSB, ACSL3, ADD1, ALKBH6, ARG1, ARMC9, ARRDC5, ATAD3A, CCDC126, CCNF, CCR8, CKS2, CLN6, CREBRF, CYP1A1, DDIT4L, DENND2D, DLX5, DNM1L, EFNA2, EGFR, FMO1, GCGR, GPSM3, HERPUD1, HLA-DPA1, HM13, KCNA10, KIF24, KRT71, LARP4, LHFPL6, LPA, LTB4R, MAGEA11, MAML2, MGAT2, MRPS26, MS4A6E, MYO18B, NECAB2, NRL, NUDT22, PAAF1, PBXIP1, PCDHGA6, PITHD1, POLA2, PPP1R10, PRDM12, RALYL, RBMXL1, RWDD1, SLC22A17, SLC7A6, TIPE3, TOMM40L, TRIM10, VIRMA, VPS33A, WDR76, XBP1, ZNF282, ZNF292

Column: mmc2.xlsx-Table_S6-Unnamed_160
Genes (65): ABCF1, ARID5B, CA11, CELSR1, CNIH3, CNTD1, CSH2, DET1, DMGDH, DPYSL4, DUSP14, EEFSEC, ENAH, FAXC, FKBP14, FMO5, FOXM1, GAS2L1, GHDC, GLTP, GMFB, GPC3, GSTA3, GUCY2D, HHIPL2, HOXA10, HOXB7, IGSF6, ITGA8, KTN1, LAIR1, LAMA4, LMBR1, MVP, NENF, OR2V2, OR52D1, PARP4, PEX13, PHF6, PIGN, PLAAT4, PLEKHG2, PLEKHG4B, PLOD3, PRDM16, RAB3C, RALA, RLBP1, RPH3AL, RPS4Y1, S100A11, SET, SLC38A7, SMAD7, SRRD, TESPA1, TIPRL, TMEM184A, TMEM79, TSPAN18, WDR5, ZHX2, ZNF257, ZNF267

Column: mmc2.xlsx-Table_S6-Unnamed_161
Genes (59): ANAPC16, ASIC1, CACYBP, CALML3, DDX46, DEFB136, EEA1, EEF1A2, EPDR1, FBXO16, FZD2, GAA, GH1, GNL3L, GPHRA, GPR65, H4C2, HOXC9, ISM1, KCNC4, KRT4, LARP4B, LNX1, LRRTM2, MAN1B1, MRPL52, NAPEPLD, NFATC2IP, NNAT, ODF2, OR2D2, OR5I1, OSBPL1A, PDE12, PDGFA, PLCB2, POC1B, POLE, PPP1CA, PRSS57, PYCR3, RASA2, SALL4, SESN3, SLC5A11, SLCO1B3, SMARCA1, STXBP6, TAF5, TANK, THRAP3, TLK2, TNFRSF12A, TRMT10C, TSHZ2, TUFM, WDSUB1, ZNF598, ZNHIT2

Column: mmc2.xlsx-Table_S6-Unnamed_162
Genes (62): ABHD14B, ADORA2B, AGTPBP1, ANKHD1, ANXA3, APBA2, BAG5, CACNA1S, CAMK2N2, CASP7, CD1A, CDH17, CDK5R2, CGAS, CLTCL1, CSNK1G3, CTSH, DCAF16, DDX28, DNTTIP1, DSG2, ESYT1, F2R, FIGNL1, GIMAP2, H2AC20, HSCB, HSD11B1, ITGAL, KIF5A, KLHL35, KRTAP22-2, LRRC26, MAN1C1, MGAT2, MRC2, MSS51, NFE2L2, OR56A3, PCBP3, PDLIM5, PEX11B, PGK1, PROCR, PRSS55, PSMD10, RETREG2, RHOBTB1, S100A13, SACK1G, SLC35H1, SLC5A12, TBC1D8B, TIGD3, TMEM128, TMEM145, TTC39C, UBL3, WNK1, WNT10B, ZNF408, ZNF773

Column: mmc2.xlsx-Table_S6-Unnamed_163
Genes (63): ADGRD2, ATRN, BAK1, BLID, CCDC102A, CDH23, CEBPG, CFAP100, CLCN1, COQ4, CSF3, CTU1, CYB561D2, DYM, FBXO47, FHOD3, FOXD2, FUT1, GEMIN5, GPX7, GSX2, HEBP2, HEXA, KLK10, KRT32, MAD2L2, MED21, MED24, METRNL, MIEF2, MMP21, MON1B, MROH2B, NAP1L2, NRBP1, OCM, OR7A10, PCYT1B, PDE4A, PHF6, PLIN3, POU6F1, PRB2, PRDM4, RAB8B, RNF133, RNPS1, SGF29, SGMS2, SLC16A13, SNRNP27, TENT4A, THAP5, TIAM1, TMEM236, TMX2, TPGS2, UBE2H, VDAC1, WDR13, YDJC, ZDHHC16, ZMYM4

Column: mmc2.xlsx-Table_S6-Unnamed_164
Genes (60): A3GALT2, ABCA2, ABHD1, ADGRL1, AKT3, ALG10B, AMER1, ANKRD28, BLTP2, CAMK1D, CDH13, CDK2AP1, CFL1, CIITA, CKMT2, CLPP, CXCL16, CYSTM1, DOCK5, EEA1, EN2, FGD2, GANAB, GOLT1B, GPATCH2, HIC2, IQCE, JMJD4, KBTBD12, KIF12, KIF3B, LGALS14, LTB, MBNL1, MTMR3, NCDN, NR2C2AP, OR4D11, PAFAH2, PANK4, PGAP4, POU5F1, RFPL1, RHOBTB3, RHOQ, RPAP3, SCGB2A1, SIX6, SLC25A23, SLC4A2, SNAP47, SPARC, STARD5, TAX1BP1, TBCEL, TUBB8, XPO7, ZDHHC14, ZNF90, ZNRF4

Column: mmc2.xlsx-Table_S6-Unnamed_165
Genes (62): ADARB1, ALOX5AP, ANK3, APOL1, CAPN12, CDC42BPA, CEND1, CGRRF1, CHL1, CHRM2, CNBD1, CSNK1G3, CX3CR1, DCAF4L1, EFEMP1, EPC2, FANCD2, FERD3L, FNIP1, GALNT8, GFM2, GSDMC, HABP4, HBG2, IL1RAPL1, ISYNA1, KLHL26, MAP1LC3A, MKLN1, MRPS27, MYH15, NCALD, NEMP2, NME9, NUP42, OAZ1, P2RY1, PARD3, PAXIP1, PDIA2, PLPP3, PNPO, PPP1R16B, PRORP, PRSS27, RHBDD2, RNF145, SDC3, SH3GL1, SHOC2, SIRPA, SLC35B1, SP3, SPA17, STEAP1, TELO2, TERF1, TMEM204, TRIM3, TRUB1, ZNF124, ZNF658

Column: mmc2.xlsx-Table_S6-Unnamed_166
Genes (63): AGPAT1, AKAP11, AKR7A2, ANKLE2, APOA5, ARHGAP15, ARHGEF10, BIRC6, CASP1, CENPW, CHPT1, CPXM2, DDX19A, DGCR6L, DRD5, EHBP1L1, EPC1, FAM43A, FBXL22, GABBR2, GATA4, GK5, GLYATL1, GPR153, IAH1, INSIG1, JPH3, KCNS1, KRTAP10-8, LDB1, LYN, MAL2, MPC2, MSH2, NPRL3, OR10Z1, OR2F2, P3H4, PNPLA2, PPCS, PRKN, RAB8B, RNF217, RUSC1, SF3B1, SURF2, SVBP, TLR5, TRAPPC3, TRIM23, TRIM58, TRMT10B, TRMT44, TSC22D1, TTC32, TYSND1, UBTD1, UTRN, UXS1, VAC14, VIPR1, ZBTB25, ZNF317

Column: mmc2.xlsx-Table_S6-Unnamed_167
Genes (62): ACOT13, ACP4, ARL6IP1, BMP5, BRINP3, CCDC102B, CCDC97, DDRGK1, DDX10, DRAXIN, EDF1, ETV3L, FAM174A, FAM186B, FNDC7, GEMIN4, GOLT1B, GOSR1, H1-3, H4C1, HEY2, HOMER1, IHO1, ITPRID2, JADE1, KIF5B, KRTAP10-11, KRTAP5-7, MRE11, MYLIP, NACA2, NAIF1, NOP10, OCIAD2, OR4K13, OR6C65, PASK, PAX1, PBX2, PCBP1, PDZK1IP1, PIM2, PPM1G, RAB11FIP3, RAB37, RAB6A, REG3G, RIMS1, RNF8, S100A3, SLC25A19, SLC2A1, TAF3, TFPI, TMEM119, TMSB15A, VPS28, WEE1, YBX3, ZC2HC1A, ZNF662, ZSCAN22

Column: mmc2.xlsx-Table_S6-Unnamed_168
Genes (62): ADPRM, AGL, ALAS2, ANXA2, ASPH, BAIAP2L2, C1QTNF8, CADM1, CEACAM16, CEACAM19, CLDN8, CMAS, COX18, CYB5D1, CYSLTR2, DUSP10, DXO, EEF2KMT, ELP2, FABP3, FCGR2A, FKBP1B, GPATCH4, GPC5, HUWE1, IQCF3, KRT19, LIMD1, LNPEP, LRRC3, MRPS16, NOP16, NRAS, OR7C1, PABPC1L2B, PGGT1B, PGPEP1L, PHACTR4, PILRA, PPP2R5D, PRR19, RAB23, RNASE12, RSL24D1, SCAPER, SCN3B, SGTA, SLC22A17, SLC22A23, SLC8B1, SP3, SPNS1, SRMS, SSH2, TAC4, TGM2, THAP1, THEMIS2, TSEN2, USP10, VEPH1, ZNF671

Column: mmc2.xlsx-Table_S6-Unnamed_169
Genes (62): ACTR2, ALCAM, ASTN1, AZIN2, BMP8B, C8B, CCDC183, CHML, DCAF8, DNAJC17, EHBP1, ENPP7, ERCC1, ESCO1, EXOSC7, FBXO34, FOXN4, G2E3, GBA3, GTF2H5, HDAC3, HDGF, HOXB4, HYAL2, INHBE, INSIG1, IRF1, KRT13, MRPL20, MRPL44, MSL3, MVD, MYOG, N4BP2L2, NT5DC1, OR5AN1, PATE2, PHF19, PIDD1, PLCL2, POLR2E, PPP1R3E, PPP2R2A, PRSS12, PSCA, RAB3D, RAB41, RNF208, SLFN12L, SNRNP35, SPRED2, ST6GAL1, TBC1D2, TGM7, TNFRSF10D, TNFSF4, TSPAN18, TSPAN5, UROD, WASF2, YIPF4, ZNF805

Column: mmc2.xlsx-Table_S6-Unnamed_170
Genes (61): ABCF2, ACSF3, AP1M2, ASB12, ASPHD2, ATP10B, BHLHA15, C5, CBFA2T3, CCDC120, COLEC10, DCHS2, DMBX1, FCRLB, FGR, GIGYF1, GNG3, GPR141, GRK1, H4C3, HEPN1, ITFG2, KCTD9, KDM6B, KIF5B, KLHL38, KPNA3, MNS1, MTM1, MYRF, NUP93, PI4K2B, PIK3CB, PTPN22, R3HDM4, RAD51D, RPS18, RWDD4, SAR1B, SCFD1, SCN1B, SEM1, SLC22A14, SLC35C1, SPEG, SSBP3, TBL1XR1, THOC6, TMCC2, TMIGD2, TNKS2, TRIM42, TSN, UBE2W, UCKL1, UQCR11, ZFYVE9, ZNF14, ZNF548, ZNF775, ZNF875

Column: mmc2.xlsx-Table_S6-Unnamed_171
Genes (60): AGL, ANKRD13B, AP1S1, ARFIP2, BAIAP2, BBX, BIN1, BRI3, CD96, CDX1, COPG1, CPLX2, CSNK1A1L, DEFB126, ENTPD5, FADD, FAH, FAM43B, GATAD1, GMNC, GRHL2, HIBADH, HIGD1A, HMGN1, IL13RA1, ISCA2, KDELR3, LONRF1, LOXHD1, MOK, MRPS11, MRTFB, NARS2, NKD1, NOC4L, PKD2L1, PLD6, PSG7, PTK2, RAB3GAP2, RANBP17, RBPJ, SLPI, SNX16, SOCS5, SPTB, ST13, TBC1D4, TKFC, TMEM143, TMEM240, TTC39C, TUBD1, TUSC2, VWF, ZMYND10, ZNF19, ZNF34, ZNF414, ZNF668

Column: mmc2.xlsx-Table_S6-Unnamed_172
Genes (62): AGXT, AMER3, ARID1B, ARL16, AVPI1, BCL2A1, CD82, CDK9, CFAP70, COL15A1, DBNDD1, DCUN1D5, ESCO1, FAAH2, FAM229B, FGF8, GNPTG, GPN3, HDHD3, HM13, JUNB, LILRA3, LPCAT3, LRFN1, LRRC27, MMRN2, MYO15A, NME4, NSDHL, NT5C, OR4C15, OR4K1, OR7A5, P2RY10, P2RY4, PLEKHG7, PTDSS2, PTN, PUS7, R3HCC1, RANBP9, RASEF, RCOR3, RHCE, RNF115, SLC30A5, SLC7A2, SPTLC2, SUSD4, TIAM1, TOP2B, TRIM10, TRIM68, TTC9C, WASF3, ZFAND5, ZNF346, ZNF544, ZNF613, ZNF614, ZNHIT6, ZSCAN25

Column: mmc2.xlsx-Table_S6-Unnamed_173
Genes (61): ACTR10, ACTRT1, ALPK2, ANKRD2, ARID5B, BID, CALHM2, CCDC85C, CDKL3, CFAP144, CLDN9, CNKSR1, CXXC5, CYP26A1, DPAGT1, DYNC2I2, FCF1, FPGT, FTL, GCSH, GIPR, GNAO1, GPR50, H3C10, IGFBP2, KARS1, KCNG1, KPNA3, LMX1B, LPAR3, LTB, LTN1, MAPK8, MED18, MON2, MORN4, NHSL2, NISCH, NOXA1, OR8K3, PKP4, PPP6R3, RAB3A, RCHY1, RER1, SERPINB9, SLC5A5, SLC7A5, SMIM11, SRRD, SSR2, SULT1E1, SYT5, TCP11, TM9SF2, TMEM214, TTI2, USF1, ZCCHC17, ZP3, ZXDB

Column: mmc2.xlsx-Table_S6-Unnamed_174
Genes (61): A2M, AARS1, AGPS, APP, ATP1A4, BCAT2, CAMK2B, CCNJ, CELF6, CNTRL, CTCFL, DUSP11, FUNDC2, GLIS1, GPR4, GTF2H4, GUSB, H3-3A, HABP4, HSPA1A, HYCC1, IGSF21, IL36A, IL9, IQCK, KCNH7, KLHL33, LITAF, MBTPS2, NBPF3, PCNA, PEX16, PHF13, PLOD2, RAB3GAP2, RAB9B, RASL12, RCAN1, REG4, RPRD2, RSBN1L, SEC22C, SERTAD2, SESN3, SGCE, SLC48A1, SLC5A4, SOX5, SPATA13, SPHK1, STK31, SYT12, TBC1D2B, TBP, THRAP3, TIMM50, TMEM171, UBALD2, VPS29, ZNF584, ZNF691

Column: mmc2.xlsx-Table_S6-Unnamed_175
Genes (60): ANO8, APOC1, ARID3B, ARIH2, ARL3, CAMSAP2, CD48, COX10, CRABP1, CRYBG2, CYP4F11, DHRS11, DHRS3, DNAI3, DNHD1, DPM3, DUSP23, ESS2, FOXD1, GAB2, GABARAPL2, GALNT5, H2AC20, HOXD10, HOXD12, HTATIP2, IER5, IGDCC3, LAMA5, LENG1, LGI3, LMAN1, MPRIP, MRC2, MTHFD2, NTF3, PHF8, PPP2R2D, PRPS1L1, RAB11FIP2, RNF2, SLC30A5, SLC39A3, SMOX, SOD3, SORCS3, STPG2, TCIRG1, TDRP, TMEM200C, TRIM65, TRIP10, TSPYL4, TWSG1, USP15, VPS36, WIPI1, ZBTB39, ZNF142, ZNF526
